Paper: PMC7378211
Source: Rummagene, which extracts columns of genes from supplementary tables. Genes are given as human symbols even where the study used another organism, and not in the table's order.

Column: 41598_2020_69015_MOESM3_ESM.xlsx-EWS-WT1_rep1_testp-7_annotatedp-Nearest_Ensembl
Caption: previously published that most EWS-WT1 fusion proteins retain the WT1 zinc finger domains 2, **3**  Supplementary Table 3
Genes (962): AHNAK, H6PD, ANGEL2, RC3H1, TRPA1, CTNND2, KLHL38, NFE2L2, SNX16, GPNMB, KDM6B, CNNM2, SLCO4C1, SDR9C7, RBBP9, BSPRY, CDK14, SLC7A1, TMEM50B, HHIPL2, SNX27, RFC5, TDRKH, NES, ATP4A, SHISA5, EFNA5, IL6R, TMC2, CFAP418, KCNH1, JOSD2, JAK1, CARTPT, SPMIP3, TSN, RIN2, ACTA1, KLK4, NMRK2, PLCB4, MUC6, FRG1, KCNC1, DNAH14, NKX6-2, EIF4A1, PHLDA3, TRO, PMEPA1, SETMAR, H4C2, LCK, INSIG1, RHBDD2, ONECUT3, SMOC1, CYP26A1, DEFB115, YWHAZ, NAB1, AGO2, GALC, CACNA1H, SUZ12, MRPL15, STAG2, CLDN14, FAM240C, KIF27, ADAMTSL2, NIPA1, EGLN3, TOR4A, ACOT12, TIMM44, PRRC2A, CCDC33, PHKB, WTIP, CD226, C1QTNF8, DNAJB14, HSD17B3, STEAP1B, MATCAP2, ATRX, TLR5, PPP2R5C, PGBD5, RALGPS2, TFAP2C, PSIP1, SLC10A2, COL22A1, SCRT1, ILDR1, GDF6, STEAP4, PHIP, DUSP23, PSMB1, NOTCH3, ARTN, IGF2, INTS6, ALOX5, MCM5, ICE1, TRIML1, CHML, GADD45A, FAM184A, CD300A, GLT6D1, UBTD2, DIPK2A, VPS13B, CCDC57, SACK1F, PATZ1, SLC16A8, HRNR, ZNF322, UBE2R2, LRRC4B, SLC25A46, SPATC1L, SCGB3A1, CSPP1, RGS12, EPB41L5, TNFSF13B, EAPP, PTMA, LSP1, KIAA0825, ING3, PLK5, PXDN, CFAP54, NBPF15, LRRC8E, OPRL1, DTX4, TINCR, TMEM242, IL6ST, IQGAP2, DLGAP2, HAUS3, NBPF6, UNC45B, ABI2, MSI2, OCSTAMP, ITIH2, SMAD2, IER5, RALYL, ODF1, CFD, PRELP, COA8, ZFPM1, SLC2A13, TCP11L2, SLC9A8, HOMER3, PPIAL4G, KCNT1, DYNC1I2, CCT8L2, MAGI3, ANKRD6, H3C15, ASH1L, SFSWAP, PYROXD2, MTERF2, CDH16, LTC4S, BRD10, ATXN2, TLE2, WNT3A, C16orf78, ZNG1E, C1QTNF12, SBNO2, ZNF280D, LRRC55, TP53TG3B, SBK3, NEDD4L, ANO9, TOMM70, SNORC, DMRTA1, ZRANB3, PLAC1, WDR33, BDNF, GRM2, UROD, EEF1A2, RCC1, PSMD14, KIAA0232, CADM2, NECAB3, PRTN3, WASF2, IKBKE, ATF1, EFNB3, H4C5, EIF3E, BRSK1, PCDH11Y, USP22, TMEM170B, TRAPPC3, ZIC2, CTDSP1, RESP18, ASIC4, ABCA7, CISD3, RBMS1, THBS2, ALG10B, KCNB2, BMF, XIAP, SIX3, NTNG2, OSBPL3, VAC14, LARP1B, CDC42BPB, RGMB, ERO1B, CERS4, NR2F1, COL24A1, ADRA2A, TRIM13, LBP, DENND1B, CHSY1, AZIN1, AP4S1, TLK2, SWAP70, SH3TC1, COX20, GSG1L, C16orf82, SNTB1, PIAS1, PRR22, ERICH5, MSRB2, UBE2V2, ZFP36L2, RBFOX3, MERTK, B4GALNT4, STON1, CCDC40, RASA4B, CHDH, AOAH, BICRA, LDLR, PTPRQ, UPP1, TC2N, RNF121, SNX18, LCLAT1, HSD17B11, DSG1, TPD52L1, PPP1R12B, EPC2, PRR5L, KIF26A, GCM1, ATOH1, DAOA, FBXO15, BLVRA, EYA4, H1-3, RABGAP1L, CXCR4, EIF2D, MRPS9, ANKRD7, KIZ, PARP16, CHAC1, ARC, ROCK2, MYLK4, YWHAQ, RGPD3, CDH18, FARSB, IRX4, POLE, UBL3, SACK1D, TNFSF18, ANKRD30BL, KIF26B, EEF1A1, NBN, KLHL26, H2BC8, NUDT12, EVA1C, PMF1-BGLAP, CEACAM8, UBTD1, PAICS, CHRM3, ADAMTS17, CLN6, SRSF9, UBQLN4, CAPN1, ROCK1, KCNG2, MB, DUS3L, ZFPM2, ATP11A, FAM236A, COL20A1, ASMT, PTMS, H4C11, BRSK2, SP3, H2AC20, MPRIP, ZFP36L1, PCLO, MLLT10, B3GNT7, GLIS1, SLC2A12, LYPD8, MMP17, H3-3A, PARP12, RYR2, SOX18, HK3, HAUS6, RAB6B, FIBCD1, CTDSPL, STAG1, ZP4, ANP32A, PROZ, PTPRS, PAQR5, GRAMD2A, SLIT2, DEFB109B, HIP1, PROSER2, NFATC4, DESI2, BOP1, NXN, WIZ, TMEM67, RPN1, STK3, DEPDC1, ACVR2A, SPON2, CYP2S1, CYSRT1, RAI14, TPRA1, HFM1, MB21D2, SH2D6, CASTOR2, STXBP5L, CHD3, FAM20C, CREB3L3, NFAM1, LARS1, EEA1, MICALL2, ZBTB7B, LHX5, BFSP2, NUDT5, GTF2B, ALKAL2, IER5L, CHMP2A, KAT6A, MOB2, FAM3C, GALNT2, RXRA, CEP72, SULT4A1, CCDC200, DNTTIP1, SPANXN1, LBR, TLE1, HMGN2, CELSR3, CALM3, INO80D, CTXN1, NUP155, KALRN, LTA4H, ZNF768, PEX5, HAS2, TSSK1B, AGRN, PARD3, IYD, CITED4, CDK18, ACAA2, CMBL, SCAF11, ASTN1, CSMD3, SCIMP, CDH4, AGPAT3, RRM2B, KLK5, PAIP2, ESRP1, TMEM120B, ACAP3, NUDT14, MRPL23, SPRY2, DMRTC1, LMAN1, CCND1, OR4C12, LITAF, WSCD1, AASDH, E2F4, ANKRD33B, SPINK2, FAT1, GPR132, AKAP8, UBE2I, LMOD2, FRMD4B, MYO1D, MED17, PSPC1, PRDM15, THUMPD2, SEPTIN5, TSR3, CAMSAP1, PTPRG, RUNX1T1, ALPP, NOL3, CRP, LGR6, TBXAS1, ZFAND3, H2BC21, EN1, GINS2, ACTB, TP53BP2, TCEA2, RBFOX1, AKT3, CELSR1, MELTF, ZFYVE28, VAV2, SLC25A51, NFIX, DNAJC24, UNCX, ZNF285, LYPLAL1, CELF3, MLLT3, SPIN4, GAL3ST2, DIO3, TPTE, ANO1, DYSF, ZFHX2, SSTR3, KRT23, HM13, TRIM62, DOK1, TRAPPC9, ARID3A, MSL1, S100PBP, COLEC11, MVP, NRXN1, KREMEN2, UGT2B4, RNF208, ADCYAP1, MDGA1, GPHB5, DMRTC1B, FCGR2A, PRSS12, INSC, SLC29A4, CHD1L, WDR74, LMF1, LMNTD2, CCSER1, MYO6, RAB11FIP3, CIAO3, LIPC, STMN3, OR2M3, ADCY1, CDH9, HECTD2, ZMAT3, HEXB, PCNX1, HNRNPF, DDX5, DLG2, OXSR1, SH2D4A, COL8A2, CRCP, STAU2, EPHA3, SPON1, ZNF573, ZNF875, H3C1, CMKLR1, DNAJB12, MYF6, KIAA2013, CFH, NAV1, H2AC11, IL3RA, SGCZ, CACNA1D, PAM, CCK, PSMC3, LMBR1L, RNF223, BRD2, HADH, SLC4A10, TP53INP2, CEP68, ZBTB10, ACSS2, H4C4, BLOC1S4, KCNS3, DENND4A, SHROOM4, MAZ, ZNF467, CLIP3, H3C14, CPT2, C12orf57, SECISBP2, SPSB1, GRHL2, SCARB1, CCDC106, ZHX1, NME2, MYT1L, PREP, BNIP5, SYNGAP1, SCAF4, RASA3, MREG, HSD17B10, PEX12, APOL2, RASA4, TNFRSF6B, NUCB1, CLDN1, KCNB1, MINK1, JARID2, CGA, SYNCRIP, RPA2, BCAT2, ZNF778, MCRIP1, ZCCHC10, FRS2, BCL11B, NCOR2, KDM3A, DHX9, PHF1, WWOX, SPRY3, BORA, MED13L, TUSC1, MRC2, FKTN, TUT4, TAF2, BTRC, GRAP, FZD1, RIMS2, TANK, FLVCR2, DRC11, HMGA2, GRAMD1A, OR4C46, ZBTB35, PBX3, COL6A1, IAH1, AKIRIN2, CCDC47, FAM161A, TRIM42, SKIDA1, ADGRB1, PID1, GAL, RBMXL3, RNF224, GMPPB, MARK4, SSBP2, KAZALD1, LEF1, PUM2, BLK, ABAT, CCDC127, HIVEP1, FLOT1, TMEM65, NSDHL, EFNA3, VAV3, NOL4L, BTBD2, PODXL, ZNF236, CAMK1D, TRIB1, INHBB, MRPS12, GNG4, JRK, GET4, DGKB, NLRP5, SORT1, TPK1, SALL3, ZFTA, ATXN2L, ANAPC5, ADAMTS9, RBM19, NSMF, SLC22A23, PAFAH1B1, CARM1, CYB561D2, SNX9, SLC25A30, PTCH1, ENC1, GRK5, NFATC1, TRIM8, CPSF3, PLB1, TUBB8, MTAP, FAM153A, PRDX4, MINDY2, MYCL, N4BP2L1, CBX8, GCNT1, CXorf51A, VPS51, CHD8, TSPAN31, PPP6R1, OR2V1, SHOX2, RECQL4, ARHGEF10, INTS1, ENGASE, COMMD1, ZC3H10, SLC8A2, TSHZ2, CAT, SMOC2, PAK1, CANT1, SERPINE3, NOL4, DICER1, LIN9, ANKRD60, MMEL1, ATP4B, CACNA2D2, GRM3, ZC3H11A, MAML3, LRCOL1, SH3YL1, COL4A1, COMMD10, TRIML2, PUSL1, ANO6, CERT1, ENAH, H1-2, TBC1D3C, COG2, CAND1, NT5C2, CTBP2, PBX1, SULF1, NTMT1, LAMC1, MYO16, STAT1, CILP2, NEUROD6, SNRPN, FKBP5, KLF10, TRERF1, ME1, CTCFL, IGSF9, PLCH2, CAPN12, HGSNAT, FAM227A, CSF2RA, B3GNT6, PPP2R3A, STK32A, ZNF704, PLXNA4, BDH1, UBIAD1, TOP2B, PAK5, CCDC9, USO1, CWH43, PDE4A, PAQR4, ARHGAP35, PECAM1, DDX18, MTIF3, GCSAML, POGZ, KCNN1, ENTREP2, MLLT6, PDCD6IP, EPHA6, GRAPL, DIP2B, CSNK2A3, BCO1, EGFLAM, DCLK2, ZMIZ2, BRINP3, CEP128, CCNJ, RFX3, KCNIP4, SYNDIG1, IRF4, NKX6-3, UTP3, MEAK7, TH, SAMD1, CSNK1A1, LIN28A, ZBED1, ACSL3, LTBP1, C1QB, SCFD1, TSNARE1, ITGB1BP1, BAIAP2L2, ZNF862, KCNV1, TENT4A, EDIL3, DDT, KCTD12, FTCD, CXCL1, TMEM181, CUL3, KDR, MAB21L4, MAD1L1, BCL3, EBF1, CEP63, LTBP4, H3C13, TMLHE, CCL25, SLC19A1, DRC9, DRAM1, CFHR4, DEK, TSPAN7, MEIS3, MKNK2, PDE4D, OSBPL11, CUL7, ATP2B4, NRAS, CAMKMT, SLC4A3, NRDE2, CDAN1, AMN, TUBA1C, ITGAM, PPRC1, CD19, SQSTM1, SH2B2, PTPRN2, P3H3, MCL1, CNST, GLI2, AUP1, PEX1, MYO1C, PCNT, DNAI7, FNDC10, CRIP2, SLC8A1, TMEM132E, ZIC3, EIPR1, FZD9, CDC42BPA, NEU4, GATA6, PPP1R1B, ITIH5, ZNF532, ZFP92, BBC3, WDR70, COL23A1, ADAR, TENT5B, TPO, PDE3A, ESYT2, RFX8, THOC3, PERM1, PGRMC2, TMEM63C, PPP2R2A, ZNF786, BIN1, ANKS6, BANF2, NID1, SGCA, FRG2B, ISG20, AKAP8L, GOLGA7B, FMN1, SLC2A6, RGS18, RFX7, NOTCH2, ETV3, PTER, SLC30A10, RNF38, MCPH1, PLXNB2, PRR23D1, TMEM161B, PSMG1, UMAD1, FANCC, PDP2, ATG12, FGFR4

Column: 41598_2020_69015_MOESM3_ESM.xlsx-EWS-WT1_rep1_testp-7_annotatedp-Gene_Name
Caption: previously published that most EWS-WT1 fusion proteins retain the WT1 zinc finger domains 2, **3**  Supplementary Table 3
Genes (966): TSHZ2, SPINK2, NXN, PRR5L, ARHGAP35, CDH18, TPD52L1, TMEM161B, FRG2B, KLK4, MEAK7, H2BC21, NOL4L, PPP2R5C, DICER1, DENND4A, SLCO4C1, LBP, CHD8, PPP6R1, COLEC11, ACAA2, IRX4, TRAPPC3, S100PBP, FAM236A, CYSRT1, STEAP1B, EYA4, RFX3, RESP18, CSPP1, SYNDIG1, TBXAS1, MYO16, MARK4, SALL3, DEFB115, HADH, PARP12, NRXN1, DEFB109B, NOTCH2, STAG2, H3C14, CERT1, TMEM181, TOP2B, PATZ1, PDE4D, AP4S1, CTBP2, ACTA1, CD19, STON1, MYT1L, GLIS1, POLE, CCT8L2, CTCFL, UROD, MKNK2, GMPPB, KCNV1, GPNMB, ANO6, SSTR3, TENT5B, DDT, CAND1, CACNA1H, STMN3, MCL1, KCNS3, H6PD, CCDC200, CACNA2D2, MYO1D, SNORC, CCDC127, GAL, DMRTC1B, ANKRD7, SLC7A1, CAMK1D, LMF1, EHMT1, CCDC9, PAK5, TPO, MED17, MRPS9, IER5L, EEF1A2, RASA4, E2F4, SLC19A1, ZRANB3, MLLT10, TMEM65, CMKLR1, FNDC10, MAB21L4, DUSP23, UTP3, H4C11, SULT4A1, DRAM1, MB, CNST, NFATC1, EPHA6, ATP4B, SLC2A6, SERPINE3, COL24A1, KDR, RIMS2, MRC2, TOMM70, SLC16A8, PHKB, PCDH11Y, TUBB8, RPN1, SNX9, MVP, AKAP8L, MUC6, RGS18, ERICH5, ACSS2, NES, KRT23, CAPN1, GCNT1, CWH43, MAGI3, NKX6-3, SCFD1, RAB6B, CARM1, DHX9, NFAM1, AZIN1, PAK1, NOTCH3, GET4, ZFP36L1, SCRT1, VPS51, BANF2, HFM1, FGFR4, IRF4, EEA1, CTDSP1, AKIRIN2, SLC25A30, CDAN1, PTMA, CXCL1, MCPH1, KLHL23, CFD, BICRA, LMBR1L, PRR23D1, COMMD10, UBE2R2, SDR9C7, ENTREP2, PDE3A, ZIC2, C1QTNF12, VPS13B, DMRTC1, ZNF862, FKBP5, KALRN, CFAP418, CEACAM8, PBX3, MMEL1, PODXL, TP53TG3B, PTER, KCNT1, IQGAP2, ADCY1, SUZ12, GRK5, C1QB, SAMD1, MTERF2, ZFPM1, TMEM132E, SSBP2, TSSK1B, MSRB2, TMEM63C, OPRL1, RHBDD2, CLIP3, HSD17B10, EN1, FRS2, CELF3, CFH, GINS2, H4C2, ZIC3, INTS6, CHSY1, EFNA3, CEP68, VAV3, BRINP3, ITIH2, B4GALNT4, TMEM170B, ISG20, SGCZ, PAQR5, LTC4S, CCDC33, GNG4, PCNT, PSMG1, ZP4, PARP16, DEPDC1, HAUS3, AKT3, PPP1R12B, INSIG1, PAM, MLLT6, GCSAML, BAGE4, BFSP2, SMOC2, SH2D6, DYNC1I2, PRTN3, SLC29A4, CHRM3, LHX5, ZNG1E, TIMM44, CTDSPL, CDK18, CSNK1A1, PAICS, SH3YL1, PRELP, TMC2, BCL11B, NEU4, DDX5, NUDT14, FRMD4B, INSC, ZCCHC10, NCOR2, CLN6, MB21D2, WSCD1, MICALL2, EBF1, CHAC1, BTBD2, ICE1, KIAA0825, MELTF, LMNTD2, PTPRS, NID1, KCTD12, SNX27, STK3, CLDN14, CCK, MINK1, SLC2A13, SGCA, KCNB2, ANKS6, EIPR1, MAML3, TMEM67, DRC11, NSDHL, SLC9A8, ANKRD30BL, GOLGA7B, MRPS12, DGKB, SCAF4, PGRMC2, CDK14, ILDR1, OR2M3, ZNF875, ADAMTS9, GCM1, UBQLN4, CEP63, FAT1, NAB1, COL20A1, GSG1L, LEF1, WASF2, ZMIZ2, KDM6B, ANAPC5, RNF223, KLF10, ASTN1, FARSB, PCLO, B3GNT6, BCO1, DNAJB14, SP3, MATCAP2, FMN1, ACOT12, H2AC11, HMGA2, AHNAK, DAOA, TDRKH, SWAP70, KIF26A, FLOT1, FAM20C, ZNF768, CCDC40, DNAH14, FZD1, PSMB1, NMRK2, COX20, NOL4, ACTB, SULF1, BTRC, RBFOX3, EGFLAM, PTMS, SLC8A1, MRPL15, H4C4, N4BP2L1, POGZ, ARTN, CITED4, TRAPPC9, BAIAP2L2, NFIX, NRDE2, SNTB1, SLC25A51, RASA3, KCNB1, SYNGAP1, GRAP, ALOX5, PLAC1, ATP2B4, PMEPA1, TENT4A, KAZALD1, H3-3A, KCNN1, LRRC4B, BLVRA, ALPP, RYR2, H3C3, TFAP2C, SLC25A46, ACVR2A, CXorf51A, PEX5, PRSS12, GADD45A, CCDC57, PHIP, BAGE, FRG1, NTNG2, ANKRD6, CCSER1, ITGAM, EIF3E, GLT6D1, NBN, GRM2, PPP2R3A, MMP17, PERM1, ZHX1, CMBL, PDCD6IP, THOC3, H3C1, KIAA0232, BRD2, OR4C46, ATOH1, SH3TC1, DSG1, PTCH1, CPSF3, ESYT2, COL8A2, ATXN2L, ESRP1, DUS3L, TLR5, EPC2, GPR132, SPIN4, LCK, FBXO15, CLDN1, YWHAQ, MPRIP, WDR74, FIBCD1, MAZ, XIAP, SHROOM4, SCAF11, ZFP92, CDC42BPA, MYO1C, FAM184A, TLE1, AGPAT3, ODF1, CTXN1, HOMER3, LYPLAL1, TSPAN7, SPON2, NUP155, SPATC1L, TPK1, HAUS6, LDLR, SYNCRIP, SLC4A3, NKX6-2, NT5C2, ALKAL2, SPMIP3, TSNARE1, C16orf78, ZBTB35, PPRC1, TMEM50B, ATF1, HM13, DIP2B, POTEA, HRNR, CREB3L3, PAFAH1B1, ZC3H11A, BDNF, CALM3, RBMXL3, WDR70, EAPP, PGBD5, RNF224, TCEA2, TRIM62, UBIAD1, PEX12, OXSR1, TRIM13, FKTN, TPTE, AMN, TRIM42, IGF2, TOR4A, AUP1, MTIF3, CERS4, TC2N, PRRC2A, PREP, KCNH1, TNFSF18, OR4C12, H2AC20, RFX7, TPRA1, JAK1, HIP1, BCL3, NUDT5, RXRA, USO1, SBK3, CUL7, VAV2, BNIP5, ZFYVE28, SPANXN1, SNX18, DCLK2, C12orf57, DLGAP2, HGSNAT, ANKRD60, RFX8, OSBPL3, LMOD2, STAU2, NEDD4L, GPR75-ASB3, STXBP5L, ENAH, KDM3A, H3C15, UGT2B4, GDF6, PLB1, SIX3, PPIAL4G, IAH1, EGLN3, CTNND2, MED13L, RALYL, ATXN2, MDGA1, RBM19, PYDC2, KIF26B, PAQR4, SMAD2, ZNF280D, ZFPM2, HHIPL2, EIF4A1, CRP, SHOX2, H1-2, SLC10A2, UBL3, NECAB3, NEUROD6, LSP1, CSNK2A3, ADRA2A, CHML, CAMSAP1, NAV1, PTPRQ, HSD17B11, ENGASE, PRDM15, AOAH, DRC9, TMLHE, TNFRSF6B, GATA6, STK32A, MLLT3, ZMAT3, LTBP1, LRCOL1, DNTTIP1, GRM3, LYPD8, RFC5, INTS1, TUBA1C, RRM2B, ANKRD33B, STAG1, IGSF9, NFATC4, ADCYAP1, KLHL26, H3C13, GRAMD1A, WDR33, RGMB, ATRX, TSN, TANK, EVA1C, RBBP9, FAM161A, SLC8A2, GLI2, B3GNT7, SORT1, ROCK1, JOSD2, CELSR1, JARID2, HEXB, PROZ, CCDC106, ARC, TSR3, SPSB1, DENND1B, SCGB3A1, RGPD3, HIVEP1, EIF2D, SFSWAP, YWHAZ, SLC2A12, C16orf82, PCNX1, ASMT, GTF2B, MOB2, HECTD2, H4C5, UNC45B, RPA2, RAI14, LITAF, CCDC47, CDC42BPB, SLIT2, GRAMD2A, PHF1, NUCB1, MTAP, RABGAP1L, ZBED1, ASH1L, JRK, UPP1, NRAS, KIAA2013, PLXNB2, GAL3ST2, LRRC55, ZBTB7B, KLK5, ABI2, SCIMP, GRHL2, CBX8, COL22A1, ZNF786, MYLK4, LMAN1, PSMD14, CAT, TINCR, SETMAR, KCNC1, NR2F1, ATP11A, ZFAND3, SACK1F, CYP2S1, ZC3H10, PPIAL4D, ZNF704, ROCK2, MINDY2, TH, PSIP1, CRIP2, IL3RA, ENC1, CUL3, CAMKMT, TP53BP2, ASIC4, HAS2, TP53INP2, ABCA7, PUM2, ANGEL2, LIN9, PPP1R1B, BLOC1S4, CASTOR2, OCSTAMP, IKBKE, CD300A, LRRC8E, KREMEN2, LCLAT1, THUMPD2, BSPRY, ADAMTS17, WNT3A, DESI2, DLG2, DNAJB12, TCP11L2, LIN28A, CIAO3, FZD9, OR2V1, PSMC3, NBPF6, CHMP2A, KCNIP4, THBS2, TNFSF13B, INHBB, NME2, PXDN, CARTPT, ZNF285, CFHR4, CDH16, BIN1, CEP128, FANCC, LBR, CYB561D2, MERTK, SH2D4A, SCARB1, PIAS1, CHD3, FAM227A, PDE4A, UBTD2, NLRP5, CANT1, NTMT1, CYP26A1, RC3H1, OSBPL11, GRAPL, PECAM1, RUNX1T1, SECISBP2, SPRY3, WTIP, ARHGEF10, MYCL, PLCH2, CILP2, PPP2R2A, IYD, MSI2, UBE2I, PTPRG, MAD1L1, ANP32A, UBE2V2, ATP4A, RECQL4, COL23A1, RAB11FIP3, KLHL38, MYO6, EEF1A1, INO80D, H2AC19, ING3, ZNF573, CADM2, HSD17B3, GALC, WWOX, NOL3, KIZ, TRERF1, UMAD1, FCGR2A, PLK5, NIPA1, BBC3, WIZ, ARID3A, RBMS1, SHISA5, PID1, CPT2, PARD3, PDP2, CSMD3, UBTD1, TMEM120B, AASDH, ANO1, TMEM242, VAC14, PEX1, H1-3, NUDT12, ACSL3, FTCD, ZNF778, DDX18, KCNG2, LGR6, TRIML2, ADAR, RCC1, CACNA1D, CHDH, EFNB3, TRIB1, ZFP36L2, CHD1L, SH2B2, P3H3, BDH1, RNF38, SACK1D, HNRNPF, AKAP8, RNF121, TUT4, CNNM2, CDH4, NBPF15, KAT6A, PHLDA3, SLC4A10, ERO1B, AGRN, SNX16, ADGRB1, BORA, BRD10, ZBTB10, LIPC, KIF27, TLK2, TRIML1, LARP1B, BLK, IER5, CRCP, FOXO6, C1QTNF8, TRO, RGS12, EDIL3, DNAI7, CCL25, ZFHX2, CFAP54, RBFOX1, COL4A1, BCAT2, ANO9, MCM5, ACAP3, DTX4, APOL2, MSL1, PTPRN2, LTA4H, SNRPN, CISD3, ETV3, ITIH5, BRSK2, PBX1, EFNA5, PAIP2, COG2, MCRIP1, ADAMTSL2, RASA4B, ALG10B, SRSF9, SMOC1, DMRTA1, PMF1-BGLAP, MYF6, STAT1, DNAJC24, PLCB4, GPHB5, DIO3, PUSL1, EPB41L5, IL6R, RNF208, CDH9, TRPA1, SLC30A10, PLXNA4, CCNJ, STEAP4, ZNF322, ITGB1BP1, SQSTM1, CAPN12, SOX18, CSF2RA, EPHA3, COA8, PROSER2, PRR22, TAF2, ME1, MRPL23, SLC22A23, CEP72, BRSK1, COL6A1, IL6ST, SBNO2, HMGN2, TBC1D3C, MEIS3, CXCR4, FAM3C, HK3, ZNF467, NFE2L2, ABAT, GALNT2, FLVCR2, FAM153A, SPRY2, LARS1, USP22, ZNF532, TRIM8, TSPAN31, ZNF236, RIN2, LTBP4, SKIDA1, MREG, TUSC1, CCND1, ATG12, DEK, LAMC1, DIPK2A, PRDX4, ONECUT3, DYSF, COMMD1, PSPC1, CD226, CGA, RALGPS2, TLE2, AGO2, BMF, UNCX, SPON1, DOK1, ZFTA

Column: 41598_2020_69015_MOESM3_ESM.xlsx-EWS-WT1_rep1_testp-7_annotatedp-ID
Caption: previously published that most EWS-WT1 fusion proteins retain the WT1 zinc finger domains 2, **3**  Supplementary Table 3
Genes (955): MTERF2, PTPRN2, MYF6, KIAA0232, CEP72, EDIL3, EAPP, PIAS1, RRM2B, C12orf57, IL6ST, PBX1, H4C5, SNRPN, MRC2, GCSAML, ATG12, INHBB, IER5L, TENT5B, ACSS2, DRC9, ZFYVE28, LGR6, CSPP1, COL6A1, CHD8, PARP12, BTRC, PSPC1, NT5C2, MINDY2, PSMC3, MAZ, LTC4S, CFD, CYP26A1, KCNT1, SMOC1, PEX1, SLC25A46, JAK1, CYP2S1, SH2B2, SSBP2, JRK, ZBTB10, RBMS1, CIAO3, COL4A1, MKNK2, TRIML2, HOMER3, ZIC2, RCC1, LTBP1, BBC3, TRPA1, BDNF, DUSP23, DSG1, ZNF285, NEU4, MOB2, SYNCRIP, EFNA3, PCDH11Y, CHDH, H1-3, ENGASE, CTDSP1, PRELP, NUDT14, H2BC21, KAZALD1, MUC6, RECQL4, LYPLAL1, HECTD2, MICALL2, ACSL3, KDM3A, DMRTC1, COL8A2, SPIN4, WDR74, CHSY1, CELF3, ALPP, PAQR5, DENND1B, COL24A1, NRXN1, HGSNAT, BICRA, EGLN3, TMEM65, FCGR2A, MDGA1, DIP2B, ITGB1BP1, SCAF11, TOR4A, DEFB109B, CCDC33, OSBPL11, H6PD, OR2V1, STON1, DGKB, BRD2, BCL3, CBX8, ZP4, ATP2B4, SLC30A10, OXSR1, PAICS, SLC16A8, H3C1, CERT1, SLC10A2, MED13L, PTCH1, ZNF768, TLK2, AKT3, MYO16, PLK5, SLIT2, ZFP36L2, SH2D4A, TSR3, SPON2, TLE1, ADRA2A, BMF, NFATC1, CLDN14, SP3, MSL1, NFIX, SAMD1, KLHL26, AOAH, NFATC4, ATXN2L, CELSR1, CHD1L, MYCL, TMEM67, STAU2, NOTCH3, WDR33, ZBTB35, SKIDA1, LMAN1, LBR, AZIN1, BCO1, TPK1, NKX6-2, GALNT2, IGF2, CWH43, GRHL2, C1QTNF12, CEP63, ZFPM1, ANAPC5, DNTTIP1, BORA, TMLHE, DIPK2A, TMEM161B, RABGAP1L, AGPAT3, NBN, CCDC40, IGSF9, EEF1A1, LTA4H, SNX9, WDR70, RGS12, ZNF532, FZD9, DMRTC1B, KCNIP4, ANKRD7, FZD1, LMOD2, CD300A, NID1, PARD3, DEPDC1, EIF4A1, H4C2, MVP, TP53TG3B, PLCH2, KCNN1, PDE3A, ANKRD30BL, AUP1, HM13, DENND4A, WSCD1, ANKRD33B, MRPS12, CRCP, FKBP5, SYNGAP1, FRS2, CDC42BPB, TSPAN7, DNAJC24, CGA, ACTB, IRF4, KCNG2, PPIAL4D, ATXN2, CMKLR1, RNF208, RALYL, SCAF4, EPHA6, ANKS6, SHOX2, EN1, ESRP1, ACTA1, SALL3, MRPS9, PPIAL4G, FMN1, H3C14, ING3, COG2, PTPRS, IL3RA, IL6R, GAL3ST2, FGFR4, MERTK, BTBD2, ACVR2A, RNF224, FTCD, HK3, CHML, UBE2I, CAPN1, SNORC, SDR9C7, WWOX, CDK14, CLIP3, TSSK1B, SRSF9, PAM, SYNDIG1, CHD3, KLHL38, NTMT1, CISD3, PEX12, TSPAN31, GSG1L, MELTF, GLIS1, LRRC4B, TINCR, ZMIZ2, PPP1R1B, LIPC, NOL4L, CDH4, COL20A1, PID1, PLXNA4, CLN6, ROCK2, CXCR4, SBK3, DICER1, CADM2, GPHB5, EFNA5, ANO1, CTNND2, RIMS2, MLLT3, SLC8A2, FLOT1, GATA6, AGRN, EYA4, SHISA5, CCDC127, UBTD2, NUDT12, PCLO, TENT4A, PHF1, CNNM2, CSNK2A3, KCNV1, HMGN2, MAML3, WNT3A, PRRC2A, DCLK2, SLC29A4, CFH, MTAP, CTXN1, H4C11, LARP1B, EVA1C, H1-2, ACAA2, NMRK2, EEA1, ILDR1, TSN, NAV1, ARHGEF10, EPB41L5, C1QTNF8, N4BP2L1, RPN1, DDX5, P3H3, ZNF322, UBL3, TUBB8, PPP2R2A, GDF6, H3-3A, LCK, RBM19, HFM1, UBQLN4, SACK1D, PDP2, ZNF862, EPC2, RASA3, MLLT6, PARP16, SNX16, COA8, BIN1, TLR5, DNAJB14, NBPF6, ASIC4, KCNS3, CFAP54, DHX9, PDE4A, TAF2, CAMKMT, LDLR, ATP4B, PAIP2, MAGI3, SPON1, NOL4, VAV3, ANKRD6, THBS2, ADCYAP1, UGT2B4, ZIC3, SUZ12, NCOR2, MRPL15, PLCB4, PSMD14, ASTN1, KDM6B, RALGPS2, PAK1, BAGE4, AKAP8, USP22, ZFP36L1, PROZ, THUMPD2, ADAMTS17, CPT2, MMP17, SLC22A23, ODF1, AMN, CUL3, CAMSAP1, ZMAT3, MAD1L1, H2AC11, MMEL1, SERPINE3, NEUROD6, ATP11A, TNFSF13B, STEAP4, DEK, POGZ, FAM161A, GRAPL, CCDC57, DIO3, VAV2, CYSRT1, RUNX1T1, PMEPA1, HADH, GRAMD1A, ABAT, H4C4, DYSF, CFHR4, SETMAR, B4GALNT4, TRIM62, SLC9A8, CITED4, NOTCH2, STK3, TP53INP2, TRIM8, MRPL23, PERM1, EGFLAM, KCTD12, COL22A1, SH2D6, DLG2, MLLT10, CDH16, PRDX4, ZRANB3, MB, RASA4B, FAM227A, MYO1C, ZC3H11A, AKIRIN2, STMN3, H2AC20, KREMEN2, FAM3C, FRMD4B, BRSK2, CFAP418, ME1, FNDC10, KIF26A, ABI2, CSF2RA, HAUS3, CACNA2D2, SOX18, FOXO6, EIPR1, SPSB1, ATOH1, IYD, RHBDD2, PPP6R1, IER5, H3C15, CTDSPL, PHIP, HSD17B3, BLOC1S4, PUM2, RNF223, GRM2, TUSC1, GADD45A, PPP2R3A, PCNX1, RC3H1, IQGAP2, RFX3, CNST, GLT6D1, DNAH14, WASF2, MYLK4, CAND1, NXN, MEAK7, GCM1, HIVEP1, GTF2B, LITAF, CAMK1D, RFC5, MEIS3, CAT, KCNC1, MAB21L4, PUSL1, TANK, H2AC19, TPD52L1, TMEM63C, C16orf82, HEXB, MINK1, SLCO4C1, SECISBP2, GMPPB, ZNF467, PROSER2, TMC2, FAM184A, RAB6B, CRIP2, ZNF236, TC2N, KIF27, NES, SULT4A1, JOSD2, PMF1-BGLAP, SLC4A3, SCIMP, LCLAT1, CREB3L3, PTMS, VPS51, CEACAM8, UNC45B, CALM3, NR2F1, ICE1, XIAP, FRG2B, SLC25A51, SH3TC1, GET4, ITIH2, EFNB3, KLF10, LMF1, TMEM132E, UBE2R2, ONECUT3, FRG1, PRR23D1, PDCD6IP, ZNF875, TOP2B, ZBTB7B, PAQR4, LHX5, EBF1, DDT, ZFAND3, DNAJB12, ATRX, TPO, PEX5, KCNB2, NIPA1, NTNG2, SORT1, SPATC1L, TRIML1, ATF1, PXDN, ANGEL2, UBE2V2, MPRIP, TMEM120B, TPRA1, RBFOX3, ANO9, YWHAQ, BCAT2, ADCY1, ZNF704, TMEM170B, UTP3, ENC1, EPHA3, LEF1, PAK5, E2F4, NEDD4L, PRSS12, BLVRA, SULF1, SPINK2, PTER, MCPH1, SLC25A30, ADGRB1, NSDHL, GLI2, INO80D, TRIM13, SQSTM1, SNX27, ISG20, CHMP2A, AASDH, LAMC1, RASA4, SACK1F, HMGA2, ARTN, RIN2, CMBL, COMMD1, RNF121, TSNARE1, PCNT, NUP155, MYT1L, UROD, NUDT5, DDX18, AHNAK, GALC, MCM5, ALKAL2, DTX4, NOL3, ACOT12, ALOX5, TMEM242, HSD17B10, TBXAS1, PLAC1, WIZ, GPR132, FKTN, NAB1, ARID3A, CSMD3, PTPRQ, POLE, RFX8, PREP, ANP32A, H3C3, CXCL1, POTEA, TRAPPC9, UMAD1, CCNJ, MCRIP1, MSRB2, PECAM1, RPA2, NECAB3, TMEM181, KIAA0825, MREG, ASMT, NBPF15, SIX3, RGS18, TBC1D3C, TDRKH, MARK4, STEAP1B, EIF3E, PSMG1, TLE2, SLC4A10, KCNB1, DUS3L, BRD10, CARM1, PTPRG, ZNF573, IKBKE, FAM153A, LRRC8E, B3GNT7, TP53BP2, RXRA, RAI14, KRT23, PSMB1, ARHGAP35, MATCAP2, PGRMC2, PAFAH1B1, CSNK1A1, SPRY2, VPS13B, ITGAM, UPP1, PLXNB2, TRO, EIF2D, CERS4, CXorf51A, GRAMD2A, ADAMTSL2, ETV3, CDC42BPA, CCL25, COMMD10, RNF38, NRAS, RBFOX1, SGCA, SCGB3A1, STAT1, HHIPL2, LTBP4, UNCX, TPTE, GRM3, ENAH, FLVCR2, SCRT1, AKAP8L, NFE2L2, ERICH5, CDK18, CTBP2, JARID2, TRERF1, GRAP, ZCCHC10, NME2, GOLGA7B, ZFPM2, NFAM1, CCDC47, MED17, MCL1, CCND1, ZHX1, CCDC106, COLEC11, DOK1, SSTR3, CUL7, NLRP5, KALRN, CLDN1, STAG2, TCP11L2, DRC11, LRCOL1, FIBCD1, DNAI7, SMOC2, KLK4, TIMM44, TUBA1C, IRX4, FAT1, TOMM70, ANO6, PHLDA3, VAC14, TNFRSF6B, S100PBP, CILP2, FANCC, BSPRY, DESI2, GCNT1, GPR75-ASB3, BDH1, GNG4, CPSF3, PGBD5, SCARB1, H3C13, SPRY3, IAH1, ANKRD60, ZFHX2, APOL2, EEF1A2, ZC3H10, LIN9, CACNA1D, PPP2R5C, PDE4D, CEP68, LIN28A, SLC2A13, DRAM1, CHAC1, BCL11B, LMBR1L, PRR22, TCEA2, SGCZ, TNFSF18, USO1, KLHL23, PRDM15, LRRC55, FBXO15, PHKB, HNRNPF, TRIM42, RGPD3, UBIAD1, PBX3, EHMT1, HAS2, CCT8L2, MTIF3, OSBPL3, ERO1B, NUCB1, FAM20C, TRIB1, SH3YL1, CD226, MYO1D, KDR, AP4S1, PPRC1, BANF2, STXBP5L, CHRM3, ENTREP2, GPNMB, CDAN1, INSIG1, STAG1, COX20, RBBP9, THOC3, SWAP70, OPRL1, SBNO2, SLC7A1, SLC2A6, C1QB, CEP128, WTIP, PODXL, AGO2, ZFTA, UBTD1, SNX18, PSIP1, SPMIP3, MYO6, SLC8A1, CASTOR2, CANT1, SLC2A12, HSD17B11, CAPN12, BAIAP2L2, ESYT2, CTCFL, BRSK1, DYNC1I2, RBMXL3, TUT4, PATZ1, SLC19A1, TSHZ2, DLGAP2, ZBED1, KCNH1, ZNG1E, PPP1R12B, RGMB, ADAMTS9, GRK5, CCDC9, OCSTAMP, LYPD8, STK32A, LMNTD2, CRP, ARC, CACNA1H, YWHAZ, HIP1, RYR2, RFX7, INSC, ITIH5, ABCA7, MSI2, SCFD1, LSP1, HAUS6, TFAP2C, DMRTA1, PTMA, SFSWAP, INTS1, LARS1, ZNF786, SHROOM4, CDH9, ALG10B, ADAR, ROCK1, KAT6A, COL23A1, CCK, FARSB, TH, CARTPT, CDH18, MB21D2, RAB11FIP3, ZNF778, ZFP92, HRNR, PYDC2, ASH1L, INTS6, LBP, CYB561D2, PRTN3, SMAD2, ZNF280D, SNTB1, KIAA2013, BFSP2, ACAP3, CCDC200, TRAPPC3, TMEM50B, KLK5, CCSER1, PLB1, B3GNT6, NRDE2, CD19, GINS2, BRINP3, PRR5L, KIF26B, NKX6-3, GAL, BLK, KIZ, OR2M3
